Paper: PMC10713301
Source: Rummagene, which extracts columns of genes from supplementary tables. Genes are given as human symbols even where the study used another organism, and not in the table's order.

Column: jtd-15-11-6178.nxml--RBPs; jtd-15-11-6178.nxml--RBP
Caption: values were higher than 0.05, which means that all data satisfied the PH assumption (**Table 3**)  Proportional hazards assumption in Cox modelTNRC6ACLK1CIRBPTYW3MRPL13Global
Genes (5): CIRBP, TNRC6A, TYW3, MRPL13, CLK1
